Paper: PMC5328348
Gene lists read by software from the paper's tables and supplementary files (Rummagene). Names were converted to human gene symbols, whatever the organism studied; row order is not kept.

Column: zjev_a_1267896_sm6441.xls-membrane-Mapped_IDs
Caption: 34002-supplementary-table-2.xls  Click here for additional data file
Genes (5): GNAI3, CEL, AZGP1, RAB5C, RAB1B

Column: zjev_a_1267896_sm6441.xls-macromolecular_complex-Mapped_IDs
Caption: 34002-supplementary-table-2.xls  Click here for additional data file
Genes (5): APOE, GNB2, GNG12, GNB1, GNAI3

Column: zjev_a_1267896_sm6441.xls-Extracellular_matrix-Mapped_IDs
Caption: 34002-supplementary-table-2.xls  Click here for additional data file
Genes (13): COL6A1, MUC5AC, ATRN, LAMC1, MUC6, COL18A1, CP, CUBN, COLEC12, LAMA5, BGN, MUC5B, SPARCL1

Column: zjev_a_1267896_sm6441.xls-Cell_Part-Mapped_IDs
Caption: 34002-supplementary-table-2.xls  Click here for additional data file
Genes (28): MSN, KRT10, KRT14, KRT2, ACTB, KRT9, PTPRJ, KRT6B, GLB1, GNAI3, KRT86, KRT1, KRT16, RAB10, KRT6A, RAB1B, GSN, SDC4, RDX, CEL, EZR, KRT5, RAB5C, STOM, KRT31, AZGP1, BHMT, KRT82

Column: zjev_a_1267896_sm6441.xls-organelle-Mapped_IDs
Caption: 34002-supplementary-table-2.xls  Click here for additional data file
Genes (22): KRT5, KRT6A, KRT82, RAB5C, MSN, EZR, RAB1B, ACTB, KRT6B, KRT1, KRT14, KRT16, KRT2, KRT10, GLB1, RDX, GSN, KRT9, KRT31, KRT86, STOM, RAB10

Column: zjev_a_1267896_sm6441.xls-Extracellular_region-Mapped_IDs
Caption: 34002-supplementary-table-2.xls  Click here for additional data file
Genes (24): AGRN, MUC6, SPARCL1, KLK3, ATRN, CUBN, BGN, SERPING1, CP, VASN, COLEC12, COL6A1, MUC5AC, TMPRSS2, APOE, FGA, COL18A1, MUC5B, SERPINA3, SERPINA1, FN1, SERPINA5, LAMC1, LAMA5
